Source: Rummagene, which extracts columns of genes from supplementary tables. Genes are given as human symbols even where the study used another organism, and not in the table's order.

Genes (37): ABCC3, ADAM12, ANGPTL4, ARHGAP29, ARID5B, ARSJ, CA12, CADPS, CHI3L1, COL4A2, CSMD2, DPYD, FN1, GAP43, GBP2, GCLM, GLIPR1, GPR158, HRH1, IL4R, ITGA3, ITGBL1, KIF26B, LOXL2, MT2A, NRCAM, OSMR, POU2F3, PRICKLE1, PRKCB, RAB3IP, SERPINE1, SERPINE2, SLC4A7, SPOCD1, TNC, VMP1
Column: 41467_2022_31683_MOESM12_ESM.xlsx-Angiogenic-Gene
Caption: identified 4 subpopulations with distinct gene expression profiles (Supplementary Fig. 8 and Supplementary Data **9**)  Supplementary Data 9

Genes (410): A2M, AARS1, ABCC3, ABL2, ABTB3, ACTN1, ACTN2, ACVR1, ADAM12, ADCY8, ADM, AHNAK2, AK4, AKAP12, ALPK1, AMD1, ANGPTL4, ANKRD28, ANKRD37, ANXA1, ANXA2, APOE, ARFGEF3, ARHGAP24, ARHGAP29, ARHGEF2, ARHGEF3, ARID5B, ARL4C, ARL8B, ARRDC3, ARSJ, ATF3, ATF4, BACE2, BACH2, BAG3, BCL6, BEX2, BHLHE40, BHLHE41, BNC2, BNIP3, BNIP3L, BSG, BTG1, BZW1, C1orf21, CA12, CA9, CACNB2, CADPS, CALD1, CAMK2D, CARS1, CAV1, CCDC59, CCN1, CCND2, CCNL1, CD44, CDON, CEBPB, CEBPD, CEBPG, CFLAR, CHI3L1, CHI3L2, CHRM3, CIART, CLIC4, CNBP, COL11A1, COL6A1, COL6A2, CORO1C, CP, CRBN, CREBRF, CRIM1, CSNK1A1, CTNNAL1, CTNND1, CTR9, DAPK3, DDIT3, DDR2, DDX21, DDX3Y, DENND4A, DERA, DHRS3, DIPK2A, DNAH11, DNAJB1, DNPEP, DOCK10, DOK5, DPYD, DUSP1, DYRK3, ECE1, EGLN1, EGLN3, EGR1, EIF2A, EIF2AK3, EIF4A3, ELL2, EMP1, ENO1, ENO2, ENY2, EPAS1, ERN1, ERO1A, ESYT2, FAM110C, FAM162A, FAM180A, FAM20C, FAM219A, FAM50A, FASTKD2, FBXO32, FEM1B, FEM1C, FGF13, FGFR1, FHIP1A, FLNC, FN1, FNIP1, FOS, FRMD3, FRMD5, FTL, GADD45A, GADD45B, GALNT15, GBE1, GCLM, GCNT1, GEM, GFPT2, GLIS3, GMDS, GNL3, GPC5, GPI, GPR158, GRK5, GTPBP4, GYS1, H2AC6, HERC3, HERPUD1, HEXB, HIF1A, HILPDA, HK2, HMGA2, HPRT1, HRH1, HS3ST3A1, HSPA1A, HSPA1B, HSPA5, HSPA9, HYCC1, IARS1, IFRD1, IGFBP3, IGFBP5, IL1RAP, IL6R, INSIG2, IRAG1, IRF2BP2, IRS2, ITGA3, ITGA5, ITGB1, ITGBL1, JMJD6, JUN, KCNQ5, KCTD16, KDM3A, KDM4C, KDM5B, KDM7A, KLF6, KLF7, KLHL21, LAMC1, LATS2, LDHA, LDLR, LHFPL6, LONP1, LONRF1, LPAR1, LPP, LRP1, LRP1B, LRRC2, LYST, MACROD2, MAFF, MAFG, MAOB, MAP1LC3B, MAP2K1, MAST4, MBD2, MDM2, MED6, MEST, METTL14, MIMS1, MKNK2, MRTFA, MT1X, MT2A, MTHFD1L, MXD1, MYH9, MYLK, MYO1E, MYO9B, MYOF, NAMPT, NDEL1, NDRG1, NFIL3, NFKBIA, NNMT, NOL3, NOL8, NOP58, NPAS2, NRCAM, NRP1, NTRK3, NUP58, NUPR1, NXN, OCIAD2, OSMR, P3H2, P4HA1, P4HA2, P4HB, PALLD, PAM, PCBP3, PDE10A, PDK1, PDK3, PFKFB3, PFKFB4, PFKP, PGK1, PGM2L1, PHKA1, PHLDA1, PIAS2, PISD, PKD1, PLCL1, PLEKHH2, PLEKHM1, PLOD2, PLPP3, PNRC1, POFUT4, POLH, PPFIA4, PPP1CB, PPP1R15A, PPP1R3C, PPP3CA, PRELID2, PRICKLE1, PRR16, PRSS23, PRUNE2, PTPN14, PUM3, PYGL, RAB1A, RAB21, RAB3IP, RAP1GAP2, RAPGEF4, RASGEF1B, RASSF8, RBM22, RFTN1, RGS2, RIOK3, RLF, RNF19A, RNF24, RNMT, RORA, RPL36AL, RPS6KA3, RRP15, RUNX1, RYR2, S100A10, S100A6, SAMD4A, SCARB1, SCD, SEC61G, SEL1L, SERPINE1, SERPINE2, SESN2, SHISA9, SHMT2, SIPA1L2, SLC15A4, SLC16A1, SLC19A2, SLC22A23, SLC2A1, SLC2A13, SLC2A3, SLC38A1, SLC38A2, SLC39A14, SLC44A3, SLC4A7, SLC5A3, SLC6A6, SMS, SOD2, SORCS3, SPOCK1, SPRY2, SQSTM1, SS18L1, STC2, STK10, STK35, STK40, STX3, SVIL, SYTL2, TBC1D8, TCEAL9, TENT5A, TFRC, TGFBI, TIMM44, TIMP3, TIPARP, TMEM45A, TMSB4X, TNC, TNFRSF10B, TNIP1, TOPORS, TPM2, TPST1, TRIM56, TRIM9, TRIO, TRMT10C, TSHZ2, TSPYL2, TTC39C, TUBB6, TULP3, UBASH3B, UBC, UBE2E2, USP15, USP36, USP53, UTP20, VCL, VEGFA, VIM, VMP1, WASHC2A, WDFY1, WDR1, WDR43, WEE1, WTAP, WWTR1, XPOT, YARS1, YBX3, YWHAG, ZBTB43, ZFP36, ZFYVE28, ZNF12, ZNF14, ZNF160, ZNF395, ZNF430, ZNF516, ZNF654
Column: 41467_2022_31683_MOESM7_ESM.xlsx-MLCs-Gene
Caption: tumor cells and characterized the gene expression programs associated with the MLCs (Supplementary Data **4**)  Supplementary Data 4

Genes (574): A2ML1, ABAT, ABCB11, ABCC9, ACACB, ACSS1, ADAM22, ADAMTS16, ADAMTS17, ADAMTS18, ADAMTS3, ADAMTS6, ADCY2, ADD2, ADGB, ADGRD2, AGBL1, AGBL2, AGBL4, AK7, AK8, AK9, AKAP14, AKAP6, ALDH7A1, AMER2, ANGPTL1, ANKFN1, ANKMY1, ANKRD26, ANKRD30BL, ANKS1A, ANKS1B, ANOS1, ANTXR1, APCDD1, APOLD1, AQP4, ARHGAP18, ARK2C, ARL6, ARMC2, ARMC3, ARMH1, ARNT2, ATAD2, ATP1A2, ATP8A1, AXDND1, B3GALT5, B3GLCT, B9D1, BAIAP3, BBOF1, BBOX1, BBS9, BCAR3, BEST4, BMP7, BOC, BPTF, C11orf16, C1D, C1orf198, C21orf58, C2orf72, C5AR1, C6orf118, C7orf57, C8orf34, CABCOCO1, CACNA1E, CADM3, CAPS, CAPS2, CAPSL, CATIP, CC2D2A, CCDC138, CCDC146, CCDC148, CCDC170, CCDC175, CCDC190, CCDC30, CCDC39, CCDC40, CCDC7, CCDC81, CCDC88C, CCSER1, CD36, CD99, CDH10, CDH20, CDHR3, CDK9, CDS1, CENPF, CENPK, CEP126, CEP128, CEP83, CEP97, CFAP100, CFAP107, CFAP119, CFAP126, CFAP144, CFAP157, CFAP210, CFAP221, CFAP251, CFAP263, CFAP276, CFAP299, CFAP43, CFAP45, CFAP46, CFAP47, CFAP52, CFAP53, CFAP54, CFAP57, CFAP61, CFAP65, CFAP70, CFAP73, CFAP74, CFAP77, CFAP90, CFAP91, CFAP92, CFAP96, CFAP97D2, CFAP99, CHN1, CIBAR1, CIBAR2, CIMIP5, CIMIP6, CKB, CLASP2, CLHC1, CLVS1, CLXN, CNTN1, CNTN3, CNTN5, COL21A1, COL4A5, COL5A1, COLQ, CRB1, CRB2, CRISPLD1, CROCC, CROCC2, CSMD1, CSMD3, CSPP1, CSRNP3, CTDSPL, CTNNA2, CTNND2, CYP46A1, CYP4F12, CYP4F3, DACH1, DAW1, DCDC1, DDX17, DENND1B, DIAPH3, DMD, DMKN, DNAAF1, DNAAF11, DNAH10, DNAH12, DNAH2, DNAH3, DNAH5, DNAH6, DNAH7, DNAH9, DNAI1, DNAI2, DNAI3, DNAI4, DNAI7, DNAJB13, DNALI1, DOC2A, DOK6, DPP10, DPY19L2, DRC1, DRC10, DRC11, DRC12, DRC2, DRC3, DRC7, DRC8, DRC9, DSCAM, DTHD1, DUSP18, DYDC2, DYNC2I1, DYNLRB2, DYNLT5, DZANK1, DZIP1, DZIP1L, DZIP3, ECM2, ECT2L, EFCAB12, EFCAB6, EFHC1, EFHC2, ELMOD1, EML6, ENO4, ENTPD2, EPHA6, ERBB4, ERICH3, ESR1, EXTL2, EYA1, EYA2, FAM184A, FAM227A, FAM229B, FBN1, FBXL13, FBXL7, FBXO15, FGD6, FGFR3, FHAD1, FHOD3, FILIP1, FLACC1, FOXJ1, FOXP2, FREM1, FRMD4B, FRMPD2, FSIP1, FSTL5, FUT9, FZD3, GABBR2, GABRG1, GALNS, GALNTL6, GDPD2, GLI3, GMPR, GPM6A, GPR135, GPR162, GPR37L1, GRAMD2A, GRAMD2B, GREB1L, GRIA1, GRIA4, GRIK1, GRIK4, GVQW3, GYG2, H4C3, HAGHL, HAPLN1, HEG1, HES6, HOATZ, HOXB3, HSPA12A, HVCN1, HYDIN, ICA1L, IFT122, IFT27, IGF2, IKZF2, IL5RA, IQCH, IQCK, IQUB, ITGB4, ITM2C, JAKMIP2, KATNAL2, KCNH5, KCNJ10, KCNJ3, KCNN3, KCTD8, KIAA0319, KIAA0825, KIAA2012, KIF24, KIF27, KIF6, KLHDC8A, KLHL32, KNDC1, KSR2, LAMA1, LCA5L, LDLRAD4, LGI1, LIMCH1, LIX1, LLGL2, LMO3, LRBA, LRGUK, LRRC23, LRRC34, LRRC46, LRRC63, LRRC71, LRRC74B, LRRC9, LRRIQ1, LRRN2, LYPD1, MAK, MAN1A1, MAP3K19, MAPK10, MAPK15, MDH1B, MKX, MLC1, MLIP, MMP17, MNS1, MOK, MORN3, MORN5, MPDZ, MRC2, MSI1, MSX1, MYO16, MYO3A, NAA11, NCALD, NCAM1, NDST3, NEB, NEDD1, NEK1, NEK10, NEK11, NEK5, NELL2, NFIB, NME5, NME9, NNAT, NPHP1, NRBP2, NRG1, NRG3, NRG4, NSMF, NTM, NTRK2, NWD1, ODAD1, ODAD2, ODAD3, ODAD4, ODF2L, OPHN1, OSBPL11, PACRG, PAK3, PARD3B, PASK, PCDH7, PDE3B, PDE4DIP, PHACTR1, PHTF1, PHYHIPL, PIERCE1, PIH1D2, PITPNC1, PLCE1, PLCH1, PLEKHA5, PLEKHA6, PLEKHG4B, PLTP, PLXNA2, PLXNB1, PPIL6, PPM1K, PPOX, PPP1R12B, PPP1R42, PPP1R9A, PPP2R2B, PREX2, PRIMA1, PROS1, PRR29, PSD2, PTPN3, PTPRQ, PTRH1, PURG, RABL2A, RAVER2, RBM41, RBMS2, REEP1, RELN, RERG, RFTN2, RFX2, RFX3, RFX4, RGS22, RGS3, RHOJ, RHOU, RHPN1, RIBC2, RNLS, ROBO2, ROPN1L, ROR2, RPGRIP1L, RSPH1, RSPH4A, RUNX1T1, RUVBL2, RYR1, SAMD15, SATB1, SAXO2, SCIN, SCLT1, SCN1A, SCN9A, SDK1, SDR42E2, SEMA3A, SEMA3D, SERPINI2, SETD3, SGSM1, SH3RF3, SHANK2, SHISA6, SIDT1, SLC13A3, SLC14A1, SLC15A2, SLC1A3, SLC22A15, SLC43A2, SLC44A5, SLC6A1, SLC7A11, SLC9C2, SMOC1, SNCAIP, SNTA1, SORBS2, SOX5, SPA17, SPAG1, SPAG16, SPAG17, SPAG6, SPAG8, SPARC, SPATA17, SPATA18, SPATA33, SPATA6, SPATA6L, SPATA7, SPEF2, SPMIP6, SPPL2B, SRGAP3, ST6GALNAC2, ST6GALNAC3, STK33, STPG1, STRBP, STXBP5L, SULT1A1, SULT1C4, SYT16, TACC2, TARBP1, TBC1D4, TCF4, TCP11L2, TCTN1, TEKT1, TESK2, TGFBR3, TMEM108, TMEM163, TMEM231, TMEM232, TMEM266, TMEM67, TMT1A, TNFRSF25, TNIK, TNR, TOGARAM2, TPPP3, TRMT9B, TRPC6, TSGA10, TSNAXIP1, TSPAN5, TSPAN6, TSPOAP1, TTC13, TTC21A, TTC23L, TTC29, TTC34, TTC6, TTLL5, TTLL7, TTLL9, TTYH1, TUBA4B, TYMP, UBE3D, ULK4, UNC80, USP2, USP43, VWA3A, VWA3B, VWA5B1, WDR49, WDR90, WDR93, WHRN, WNK2, WWC1, WWOX, ZBBX, ZFHX2, ZHX3, ZIC1, ZMYND10, ZMYND8, ZNF19, ZNF487, ZNF618, ZNF804A, ZSCAN5A
Column: 41467_2022_31683_MOESM7_ESM.xlsx-Neuroep_-like_tumor_cells-Gene
Caption: tumor cells and characterized the gene expression programs associated with the MLCs (Supplementary Data **4**)  Supplementary Data 4

Genes (96): ADGRE5, AGRN, AGT, ALCAM, APP, BTLA, CALCR, CD22, CD226, CD34, CD46, CD48, CD6, CD80, CD86, CD96, CD99, CDH1, CDH5, CHDH, CRYGC, CSPG4, EDA, EGF, ENHO, ENTPD1, EPGN, EPO, ERBB2, ESAM, F11R, FCER2, FN1, GDNF, GNRH1, GRN, HGF, IBSP, IGF1, IL10, IL16, IL17A, IL1A, IL2, IL4, IL6, ITGB2, KIT, LCK, LEP, LIFR, MAG, MIF, MPZ, MSTN, NAMPT, NCAM1, NGF, NPNT, NPR1, NPR2, NPY, NTS, OCLN, OSTN, PECAM1, PROS1, PSAP, PTH, PTN, PTPRC, PTPRM, PVR, RELN, RNASE2, SELE, SELPLG, SEMA3B, SEMA3F, SPP1, THBS1, THPO, THY1, TIGIT, TNF, TNFRSF4, TNFRSF8, TNFSF10, TNFSF12, TNFSF13B, TNFSF14, VEGFA, VIP, VSIR, VTN, VWF
Column: 41467_2022_31683_MOESM6_ESM.xlsx-Signaling_Pathways-Signaling_Pathway; 41467_2022_31683_MOESM6_ESM.xlsx-Ligand-Receptor_Interactions-Signaling_Pathway
Caption: actively recruited to the tumor microenvironment through paracrine communication and chemotaxis with the tumor cells**3**  Supplementary Data 3

Genes (321): ADCYAP1, ADGRE5, ADIPOQ, ADM, AGRN, AGT, ALCAM, ANGPT1, ANGPT2, ANGPTL1, ANGPTL2, ANGPTL4, ANXA1, APLN, APP, AREG, ARTN, BDNF, BMP2, BMP4, BMP5, BMP6, BMP7, BMP8A, BMP8B, BTC, BTLA, C3, C5, CADM1, CADM3, CALCB, CCL2, CCL26, CCL28, CCL3, CCL3L1, CCL4, CCL5, CCL8, CD22, CD226, CD34, CD46, CD48, CD6, CD69, CD80, CD86, CD96, CD99, CDH1, CDH15, CDH2, CDH4, CDH5, CLCF1, CLEC2A, CLEC2B, CLEC2D, CLEC2L, CNTN1, CNTN2, COL1A1, COL1A2, COL2A1, COL4A1, COL4A2, COL4A3, COL4A4, COL4A5, COL4A6, COL6A1, COL6A2, COL6A3, COL6A5, COL6A6, COL9A1, COL9A2, COL9A3, CSF1, CSPG4, CTF1, CX3CL1, CXCL1, CXCL10, CXCL11, CXCL12, CXCL2, CXCL3, CXCL5, CXCL8, DHH, DLL1, DLL3, DLL4, DSC1, DSC2, DSG2, EDA, EDN1, EDN2, EDN3, EFNA1, EFNA3, EFNA4, EFNA5, EFNB1, EFNB2, EFNB3, EGF, ENHO, ENTPD1, EPGN, EPO, EREG, ESAM, F11R, F2, FCER2, FGF1, FGF10, FGF18, FGF2, FGF20, FGF7, FGF9, FN1, GAL, GAS6, GDF11, GDF15, GDF5, GDF6, GDF9, GNRH1, GRN, HBEGF, HGF, HLA-A, HLA-B, HLA-C, HLA-DMA, HLA-DMB, HLA-DOA, HLA-DOB, HLA-DPA1, HLA-DPB1, HLA-DQA1, HLA-DQA2, HLA-DQB1, HLA-DRA, HLA-DRB1, HLA-DRB5, HLA-E, HLA-F, HLA-G, HSPG2, IAPP, IBSP, ICAM1, ICAM2, IGF1, IGF2, IL11, IL16, IL17B, IL1A, IL1B, IL26, IL33, IL34, IL36B, IL5, IL6, INHBB, INHBC, INSL5, ITGB2, JAG1, JAG2, JAM2, JAM3, KITLG, KNG1, LAMA1, LAMA2, LAMA3, LAMA4, LAMA5, LAMB1, LAMB2, LAMB3, LAMC1, LAMC3, LCK, LEP, LGALS9, LIF, LRRC4, LRRC4B, LRRC4C, MADCAM1, MAG, MDK, MIF, MPZ, MPZL1, MSTN, NAMPT, NCAM1, NECTIN1, NECTIN2, NECTIN3, NEGR1, NFASC, NGF, NMB, NPPA, NPPB, NPPC, NRG1, NRG2, NRG3, NRG4, NRTN, NRXN1, NRXN2, NRXN3, NTF3, NTS, OCLN, OSTN, PDGFA, PDGFB, PDGFC, PDGFD, PECAM1, PGF, PLG, POMC, POSTN, PROS1, PRSS3, PSAP, PTHLH, PTN, PTPRC, PTPRM, PVR, PYY, RARRES2, RELN, RLN1, SELE, SELPLG, SEMA3A, SEMA3B, SEMA3C, SEMA3D, SEMA3E, SEMA3F, SEMA3G, SEMA4A, SEMA4C, SEMA4D, SEMA4G, SEMA5A, SEMA5B, SEMA6A, SEMA6B, SEMA6D, SEMA7A, SIGLEC1, SPP1, TAC3, TAC4, TGFA, TGFB1, TGFB2, TGFB3, THBS1, THBS2, THBS3, THBS4, THPO, THY1, TIGIT, TNC, TNF, TNFSF10, TNFSF12, TNFSF13B, TNFSF14, TNFSF4, TNFSF8, TNN, TNR, TNXB, TSLP, VEGFA, VEGFB, VEGFC, VEGFD, VIP, VSIR, VTN, VWF, WNT10B, WNT11, WNT2, WNT2B, WNT3, WNT3A, WNT5A, WNT5B, WNT7A, WNT8A, WNT8B, WNT9A, WNT9B
Column: 41467_2022_31683_MOESM6_ESM.xlsx-Ligand-Receptor_Interactions-Ligand
Caption: actively recruited to the tumor microenvironment through paracrine communication and chemotaxis with the tumor cells**3**  Supplementary Data 3

Genes (222): ACKR1, ACKR2, ACKR3, ACKR4, ACVR2B, ADCYAP1R1, ADIPOR1, ADIPOR2, ADORA1, ADORA2B, AGTR1, ALCAM, ALK, APLNR, AXL, BDKRB2, C3AR1, C5AR1, CADM1, CADM3, CALCR, CALCRL, CCR1, CCR10, CD22, CD226, CD244, CD274, CD28, CD36, CD4, CD44, CD47, CD55, CD6, CD72, CD74, CD8B, CD8B2, CD96, CD99, CD99L2, CDH1, CDH11, CDH15, CDH2, CDH4, CDH5, CMKLR1, CMKLR2, CNTN2, CR2, CSF1R, CX3CR1, CXCR4, DAG1, DSC3, DSG2, EDA2R, EDAR, EDNRA, EDNRB, EGFR, EPHA1, EPHA2, EPHA3, EPHA4, EPHA5, EPHA7, EPHB1, EPHB2, EPHB4, EPHB6, EPOR, ERBB3, ERBB4, ESAM, F11R, F2R, F2RL1, F2RL2, F2RL3, FGFR1, FGFR2, FGFR3, FGFR4, FLT1, FLT4, FPR1, FZD1, FZD2, FZD3, FZD4, FZD5, FZD6, FZD7, FZD8, FZD9, GALR1, GLG1, GNRHR, GP6, GPR19, GPR37L1, HAVCR2, ICAM1, ICAM2, IGF1R, IGF2R, IGSF11, IL17RB, IL1R2, INSR, ITGAL, JAG1, JAM2, JAM3, KDR, KIT, KLRB1, KLRG1, LEPR, LILRB1, LILRB2, LILRB3, LRP1, LTBR, MAG, MC1R, MCAM, MERTK, MET, MPL, MPZL1, MRC1, NCAM1, NCAM2, NECTIN1, NECTIN2, NECTIN3, NEGR1, NGFR, NLGN1, NLGN2, NLGN3, NMBR, NOTCH1, NOTCH2, NOTCH3, NOTCH4, NPR1, NPR2, NPR3, NPY1R, NPY5R, NRCAM, NTNG1, NTNG2, NTRK1, NTRK2, NTRK3, NTSR1, NTSR2, NUCLEOLIN, OCLN, OPRD1, OPRK1, OPRL1, OPRM1, PARD3, PDGFRA, PDGFRB, PECAM1, PILRA, PLXNA1, PLXNA2, PLXNA3, PLXNA4, PLXNB1, PLXNB2, PLXNB3, PLXNC1, PLXND1, PTH1R, PTPRC, PTPRF, PTPRM, PTPRZ1, PVR, RXFP1, RXFP2, SDC1, SDC2, SDC3, SDC4, SELE, SELP, SORT1, SPN, SV2A, SV2B, SV2C, TACR1, TACR3, TEK, TGFBR2, TIGIT, TLR4, TMIGD3, TNFRSF10A, TNFRSF12A, TNFRSF13B, TNFRSF13C, TNFRSF14, TNFRSF1A, TNFRSF1B, TNFRSF4, TNFRSF8, TYRO3, VCAM1, VIPR1, VIPR2
Column: 41467_2022_31683_MOESM6_ESM.xlsx-Ligand-Receptor_Interactions-Receptor
Caption: actively recruited to the tumor microenvironment through paracrine communication and chemotaxis with the tumor cells**3**  Supplementary Data 3

Genes (5): ATF3, EGR1, MAFK, MYC, RELA
Column: 41467_2022_31683_MOESM15_ESM.xlsx-Fig4d_GRN_peaks-Transcription_factor

Genes (6): ACTB, CD44, CHI3L1, FN1, SERPINE1, VEGFA
Column: 41467_2022_31683_MOESM15_ESM.xlsx-Fig5c_RT-qPCR_source_data-Gene

Genes (243): ARNT2, ATF2, ATF3, ATF4, ATF6, ATF7, ATOH7, BACH1, BACH2, BARHL1, BARHL2, BARX1, BARX2, BATF, BATF3, BCL6, BCL6B, BHLHE40, BHLHE41, CDX1, CDX4, CEBPA, CEBPB, CEBPD, CEBPE, CEBPG, CENPB, CLOCK, CREB1, CREB3, CREB3L1, CREB3L4, CREM, DLX5, DLX6, DMRTC2, DPRX, DUX4, DUXA, E2F1, E2F3, E2F6, E2F7, E2F8, EGR1, EGR2, EGR3, EGR4, EMX1, EOMES, EVX1, FOS, FOSL1, FOSL2, FOXA1, FOXA2, FOXA3, FOXB1, FOXC1, FOXD1, FOXD2, FOXF2, FOXG1, FOXI1, FOXK1, FOXK2, FOXL1, FOXN3, FOXO3, FOXO4, FOXO6, FOXP1, FOXP2, FOXP3, GATA1, GFI1, GRHL1, GSC, GSC2, GSX2, HES1, HES2, HES5, HES7, HEY1, HEY2, HIF1A, HINFP, HLF, HNF1A, HNF1B, HOXA1, HOXA10, HOXA13, HOXA2, HOXA4, HOXA5, HOXA7, HOXA9, HOXB13, HOXB2, HOXB3, HOXB5, HOXB8, HOXB9, HOXC10, HOXC11, HOXC12, HOXC13, HOXC4, HOXC9, HOXD10, HOXD11, HOXD12, HOXD3, HOXD8, HSF1, HSF2, HSF4, JDP2, JUN, JUNB, JUND, KLF10, KLF11, KLF14, KLF15, KLF16, KLF3, KLF4, KLF5, KLF6, KLF9, MAF, MAFA, MAFF, MAFG, MAFK, MAX, MEF2A, MEF2B, MEF2D, MEIS2, MGA, MITF, MLX, MLXIPL, MNT, MSANTD3, MYBL1, MYBL2, MYC, MYCN, NFATC2, NFATC3, NFATC4, NFE2, NFE2L1, NFIL3, NFKB1, NFKB2, NKX2-2, NRL, OTX1, OTX2, PAX1, PAX5, PAX6, PAX9, PBX2, PBX3, PDX1, PHOX2A, PITX1, PITX3, PKNOX1, PKNOX2, POU4F1, POU4F2, POU4F3, PPARG, PROX1, REL, RELA, RELB, RHOXF1, SIX1, SIX2, SOHLH2, SOX12, SP2, SP3, SP4, SP8, SP9, SREBF1, SREBF2, SRF, SRY, STAT1, TBR1, TBX1, TBX15, TBX19, TBX2, TBX21, TBX4, TBX5, TBX6, TBXT, TCFL5, TEAD1, TEAD2, TEAD3, TEAD4, TFAP2E, TFAP4, TFDP1, TFE3, TFEB, TFEC, TGIF2LX, TGIF2LY, TWIST1, USF1, USF2, VDR, VENTX, VSX2, XBP1, ZBED1, ZBTB14, ZBTB18, ZBTB33, ZFP57, ZKSCAN5, ZNF148, ZNF24, ZNF263, ZNF282, ZNF354C, ZNF652, ZSCAN29
Column: 41467_2022_31683_MOESM10_ESM.xlsx-MLC_TFs-Unnamed_0
Caption: with the neuroepithelial- or mesenchymal-like tumor cell populations, respectively (Fig. 4a and Supplementary Data **7**)  Supplementary Data 7

Genes (182): ALX3, ARGFX, ASCL1, BSX, CTCF, CTCFL, CUX1, CUX2, EBF1, EBF3, EMX2, EN2, ESR2, ESRRA, ESRRB, ESX1, EVX2, FIGLA, FOXH1, GBX1, GBX2, GLI2, GLI3, GLIS2, GLIS3, GRHL2, GSX1, HESX1, HIC2, HNF4A, HNF4G, HOXA6, HOXB6, HOXB7, HOXC8, HOXD13, INSM1, ISL2, ISX, KLF13, KLF17, LBX1, LBX2, LEF1, LHX1, LHX2, LHX5, LHX6, LHX9, LMX1A, LMX1B, MAZ, MEOX1, MEOX2, MIXL1, MNX1, MSC, MSGN1, MSX1, MSX2, MTF1, MXI1, MYOD1, MZF1, NEUROD1, NEUROG1, NEUROG2, NFIA, NFIB, NFIC, NFIX, NFYB, NKX2-5, NKX2-8, NKX6-1, NKX6-2, NKX6-3, NOTO, NR1D1, NR1D2, NR1I2, NR1I3, NR2C2, NR2F1, NR2F2, NR3C1, NR3C2, NR4A1, NR4A2, NR5A1, NR6A1, ONECUT1, ONECUT2, OSR2, PAX4, PAX7, PBX1, PLAG1, PLAGL2, POU1F1, POU2F1, POU2F2, POU2F3, POU3F1, POU3F2, POU3F3, POU3F4, POU5F1, POU5F1B, POU6F1, POU6F2, PPARD, PRRX1, PRRX2, RAX, RAX2, RBPJ, REST, RFX1, RFX2, RFX3, RFX4, RFX5, RFX7, RORB, RORC, RREB1, RXRB, RXRG, SCRT1, SCRT2, SHOX, SNAI1, SNAI2, SNAI3, SOX10, SOX13, SOX14, SOX15, SOX18, SOX2, SOX21, SOX4, SOX8, SOX9, STAT3, TCF3, TCF4, TCF7, TCF7L2, TFAP2A, TFAP2B, TFAP2C, TGIF2, THAP1, THRB, TLX2, TP53, UNCX, VEZF1, ZBTB12, ZBTB26, ZBTB6, ZEB1, ZIC1, ZIC3, ZIC4, ZIC5, ZNF136, ZNF140, ZNF143, ZNF16, ZNF274, ZNF317, ZNF341, ZNF449, ZNF528, ZNF682, ZNF684, ZNF740, ZNF75D, ZSCAN4
Column: 41467_2022_31683_MOESM10_ESM.xlsx-Neuroepithelial_TFs-Unnamed_0
Caption: with the neuroepithelial- or mesenchymal-like tumor cell populations, respectively (Fig. 4a and Supplementary Data **7**)  Supplementary Data 7

Genes (1317): A2ML1, AAGAB, ABAT, ABCA5, ABCA9, ABCB11, ABCC9, ABHD18, ACACB, ACOT11, ACSS3, ADAM10, ADAMTS17, ADAMTS18, ADGB, ADGRD2, ADGRV1, ADK, ADPRS, AEBP2, AFG1L, AFTPH, AGAP1, AGBL1, AGBL2, AGBL3, AGBL4, AGO3, AGPAT4, AGR3, AHCTF1, AHCYL2, AHI1, AIG1, AK1, AK7, AK8, AK9, AKAP14, AKAP19, AKAP6, AKAP9, AKNA, ALDH6A1, ALG14, ALMS1, ALS2, AMOTL1, ANAPC16, ANGPTL1, ANKDD1B, ANKFN1, ANKMY1, ANKRD26, ANKRD27, ANKRD30BL, ANKRD36B, ANKRD44, ANKRD54, ANKS1A, ANKS1B, ANKS6, ANKUB1, ANXA1, ANXA2, AOPEP, APCDD1, APOO, ARHGAP18, ARHGAP31, ARHGAP39, ARHGAP42, ARHGEF10L, ARHGEF17, ARK2C, ARK2N, ARL13B, ARL2BP, ARL4C, ARL6, ARMC2, ARMC3, ARMC9, ARMH1, ASB14, ASCC1, ASTN2, ASXL2, ATAD2B, ATG10, ATP11B, ATP5F1A, ATP5F1B, ATP6V1D, ATP9A, ATR, ATXN1, ATXN2, ATXN7L3B, AXDND1, B3GLCT, B9D1, BAIAP3, BAZ1B, BBOF1, BBOX1, BBS4, BBS9, BCAR3, BCL2L1, BCLAF3, BCO2, BDP1, BEST4, BHLHE40, BLCAP, BPTF, BRINP3, BTBD3, C11orf16, C11orf58, C19orf18, C1D, C1orf159, C1orf198, C20orf96, C21orf58, C22orf15, C2CD3, C5AR1, C5orf63, C6orf118, C7orf57, C8orf34, C9orf72, C9orf78, CABCOCO1, CADM1, CALM1, CAMSAP1, CAPS, CAPS2, CAPSL, CAST, CAT, CATIP, CATSPERD, CATSPERE, CBX5, CC2D2A, CCDC102B, CCDC137, CCDC138, CCDC146, CCDC148, CCDC152, CCDC157, CCDC170, CCDC175, CCDC181, CCDC186, CCDC190, CCDC191, CCDC24, CCDC30, CCDC39, CCDC40, CCDC57, CCDC66, CCDC81, CCDC82, CCDC88C, CCDC93, CCP110, CCSER1, CD36, CD47, CD99, CDADC1, CDC14B, CDC16, CDHR3, CDHR4, CDK5RAP3, CDK8, CDK9, CDKL1, CDS1, CDYL, CELSR1, CENATAC, CEP126, CEP128, CEP135, CEP162, CEP290, CEP83, CEP89, CEP95, CETN2, CFAP100, CFAP107, CFAP119, CFAP126, CFAP144, CFAP157, CFAP210, CFAP221, CFAP251, CFAP263, CFAP276, CFAP298, CFAP299, CFAP300, CFAP36, CFAP43, CFAP44, CFAP45, CFAP46, CFAP47, CFAP52, CFAP53, CFAP54, CFAP57, CFAP58, CFAP61, CFAP65, CFAP69, CFAP70, CFAP73, CFAP74, CFAP77, CFAP90, CFAP91, CFAP92, CFAP96, CFAP97D2, CFAP99, CHD1L, CHFR, CHIC2, CHL1, CHST9, CIBAR2, CIMAP1B, CIMAP3, CIMIP2B, CIMIP6, CKB, CLBA1, CLEC16A, CLHC1, CLIP4, CLK4, CLMN, CLNS1A, CLSTN1, CLSTN2, CLU, CLXN, CLYBL, CMSS1, CNNM2, CNOT1, CNST, CNTN3, CNTNAP3, CNTRL, COBL, COL16A1, COL18A1, COL21A1, COL4A5, COL4A6, COL5A1, COL5A2, COL5A3, COL8A1, COLEC12, COLQ, COQ4, COQ8B, CORO2B, COX6B1, COXFA4, CP, CPEB3, CPVL, CRB1, CRB2, CREB5, CRIP2, CRISPLD1, CRLS1, CROCC, CROCC2, CSDE1, CSGALNACT1, CSMD3, CSNK1E, CSPP1, CSRP2, CSTPP1, CTNNB1, CUBN, CUEDC1, CWC25, CYB5D2, CYB5R1, CYP46A1, CYSTM1, CYTH1, DAAM1, DACH2, DALRD3, DAW1, DCAKD, DCDC1, DCDC2, DCUN1D1, DDB1, DDX1, DDX17, DDX24, DDX3Y, DDX5, DENND2B, DENND2C, DENND6B, DEPTOR, DGLUCY, DHFR, DHX30, DHX9, DIPK1A, DIXDC1, DKK3, DLL1, DMD, DMKN, DMXL2, DNAAF1, DNAAF10, DNAAF11, DNAAF3, DNAH10, DNAH11, DNAH12, DNAH2, DNAH3, DNAH5, DNAH6, DNAH7, DNAH9, DNAI1, DNAI2, DNAI3, DNAI4, DNAI7, DNAJB13, DNAJC10, DNAJC25, DNAJC27, DNAJC9, DNAL1, DNALI1, DNM1, DNM2, DNM3, DNPH1, DOC2A, DOCK5, DPP10, DPP6, DPP7, DPY19L2, DRC1, DRC10, DRC11, DRC12, DRC2, DRC3, DRC4, DRC7, DRC8, DRC9, DSE, DTHD1, DTX3, DUSP18, DYDC2, DYNC2H1, DYNC2I1, DYNC2I2, DYNC2LI1, DYNLL1, DYNLRB2, DYNLT1, DYNLT2B, DYNLT5, DZANK1, DZIP1, DZIP1L, DZIP3, EBNA1BP2, ECHDC2, ECM2, ECT2L, EFCAB12, EFCAB6, EFCAB7, EFEMP1, EFHC1, EFHC2, EFTUD2, EID1, EIF2AK1, EIF4G3, ELMOD1, EML5, EML6, ENKUR, ENO4, ENOSF1, ENPEP, ENPP5, ENSA, ENTPD2, EP300, EPB41L1, EPB41L4A, EPHA3, EPHA5, EPRS1, EPS15L1, ERC1, ERCC1, ERCC8, ERGIC2, ERGIC3, ERICH3, ESD, ESR1, ESRRG, EVA1C, EVI5, EWSR1, EXD3, EXOC5, EXOC7, EXPH5, EXTL2, EYA1, EYA4, EZR, FABP6, FAM13A, FAM151B, FAM161A, FAM184A, FAM193B, FAM227A, FAM227B, FAM229B, FAM53C, FAM76A, FAM81A, FAM81B, FANK1, FARS2, FAXDC2, FBLN5, FBN1, FBN2, FBXL13, FBXL2, FBXO15, FBXO21, FBXO36, FGF14, FGFR1, FHAD1, FHL1, FHOD3, FIGN, FILIP1, FILIP1L, FKBP3, FLACC1, FLNB, FOXJ1, FOXN3, FOXP2, FRA10AC1, FRMD3, FRMD5, FRMD6, FRMPD2, FRZB, FSD1L, FSIP1, FSTL1, FTCDNL1, FTO, FYRD1, FZD3, FZD6, GABRB1, GABRG1, GABRG3, GALK2, GALNS, GALNT17, GALNTL6, GANC, GAS7, GBA2, GCC2, GCLC, GCLM, GDAP1, GDPD1, GET1, GIPC1, GIT2, GMPR, GNPAT, GOLGA2, GOLGB1, GOLIM4, GON4L, GPATCH2, GPC6, GPI, GPR135, GPR162, GPR75-ASB3, GRAMD2A, GREB1L, GRIA1, GRID1, GRIK4, GRIN2A, GRSF1, GTF2F1, GTPBP10, GVQW3, GYG2, HADHA, HAGHL, HDGF, HDGFL3, HEATR5A, HEG1, HIPK1, HIPK3, HKDC1, HLA-E, HMGCLL1, HMGN3, HMGXB3, HNRNPF, HOATZ, HPS4, HS2ST1, HS6ST3, HSD17B12, HSP90AA1, HSPA12A, HSPD1, HVCN1, HYDIN, IARS2, ICA1, ICA1L, IDH2, IDS, IFI27, IFT122, IFT140, IFT172, IFT20, IFT27, IFT38, IFT43, IFT46, IFT52, IFT54, IFT56, IFT57, IFT74, IFT80, IFT81, IFT88, IGBP1, IGF1R, IGF2BP2, IK, IL16, IL5RA, INTU, IQCE, IQCH, IQCK, IQGAP2, IQUB, IRAK1BP1, IRF3, ITGB8, ITPR1, ITPRID2, IWS1, JHY, KAT2B, KATNAL2, KATNIP, KBTBD12, KCNB1, KCNB2, KCNE1, KCNJ3, KCNMA1, KCNN3, KCTD1, KCTD16, KCTD2, KCTD9, KIAA0232, KIAA0319, KIAA0586, KIAA0825, KIAA1217, KIAA2012, KIF24, KIF27, KIF2A, KIF3A, KIF4A, KIF6, KIF9, KLHL29, KLHL32, KLHL7, KMT5B, KNDC1, KRCC1, KSR2, L3MBTL4, LANCL2, LCA5L, LCLAT1, LDLRAD4, LEKR1, LGI1, LGR4, LIMCH1, LIMK2, LMLN, LMNTD1, LONRF2, LPAR3, LRCH3, LRGUK, LRIG3, LRP2BP, LRP6, LRRC23, LRRC27, LRRC34, LRRC36, LRRC37A2, LRRC43, LRRC46, LRRC49, LRRC4C, LRRC63, LRRC7, LRRC71, LRRC74B, LRRC9, LRRFIP2, LRRIQ1, LRRN1, LRRTM4, LSM14A, LYPD1, LYRM7, LZTFL1, M1AP, MACROD2, MAGI1, MAGI2, MAK, MAML2, MAOB, MAP1A, MAP3K19, MAP3K3, MAP4, MAP6, MAP7, MAP9, MAPK10, MAPK15, MAPKBP1, MASP1, MATN2, MCU, MDH1B, MDM2, MECP2, MED12L, MED25, MEGF8, METTL6, MFF, MGAT5, MGLL, MGST1, MICAL3, MICU3, MINDY2, MIPEP, MLC1, MLF1, MLIP, MLLT1, MLLT3, MMS22L, MNAT1, MNS1, MOK, MORN1, MORN2, MORN3, MORN5, MPDZ, MPHOSPH9, MRC2, MRNIP, MRPS25, MSI2, MTM1, MTUS1, MUSK, MYCBPAP, MYEF2, MYH14, MYH15, MYLK3, MYO3A, MYO5C, MYO9A, MZF1, N4BP2L1, NAA40, NAP1L1, NAP1L4, NBPF14, NCALD, NCBP1, NCBP3, NCOR2, NDST3, NDUFA1, NDUFA10, NDUFAF6, NDUFB1, NDUFB7, NDUFS2, NDUFS5, NEB, NEDD1, NEDD4L, NEGR1, NEIL1, NEK1, NEK10, NEK11, NEK4, NEK5, NELFA, NELL2, NFATC2, NFE2L1, NFYC, NHS, NICOL1, NIM1K, NIN, NINL, NIPSNAP2, NLK, NME5, NME7, NME9, NMNAT2, NNAT, NNT, NOL4, NOXA1, NPHP1, NPIPA1, NRBP2, NRF1, NRG1, NRG2, NRG4, NSMF, NSUN7, NT5DC1, NTN1, NTN4, NUP107, NUP153, NUP214, NWD1, NXN, ODAD1, ODAD2, ODAD3, ODAD4, ODF2, ODF2L, OGDH, OR5V1, OSBPL3, OSBPL6, OSCP1, P4HTM, PABIR3, PACRG, PACRGL, PACS2, PAK1, PALLD, PALMD, PAMR1, PAPOLA, PARD3B, PARN, PARP4, PARP6, PASK, PATJ, PAXBP1, PBRM1, PCBP2, PCDH7, PCGF5, PCLO, PCNX2, PCNX4, PDE7A, PDK3, PDLIM3, PDPR, PELI2, PER1, PFDN5, PFDN6, PHACTR1, PHC1, PHF21B, PHKG1, PHLDB1, PHTF1, PIBF1, PIERCE1, PIH1D2, PIN4, PKD1L2, PKIA, PKIG, PLCB4, PLCE1, PLCH1, PLCL1, PLEKHA5, PLEKHA6, PLEKHA7, PLEKHG4B, PLTP, PLXNA2, PLXNB1, PNKP, PNMA2, POFUT2, POLD3, PPARGC1A, PPIL6, PPIP5K2, PPM1E, PPM1K, PPM1L, PPP1R12B, PPP1R14C, PPP1R16A, PPP1R42, PPP4R2, PPP4R3B, PPP5C, PRDX5, PRICKLE2, PRKAR2A, PRKD2, PRKX, PROS1, PROSER3, PRPF38A, PRPF40A, PRR29, PRTFDC1, PSENEN, PSIP1, PSMC5, PSMC6, PTGR1, PTPN3, PTPRG, PTPRM, PTPRQ, PTRH1, PWWP2A, QSOX2, RAB28, RAB4A, RABL2A, RABL2B, RAD9A, RALGPS1, RALYL, RANBP9, RAPGEF1, RASAL2, RASSF9, RBFOX1, RBM23, RBM41, RBM6, RBP1, RCN2, REEP1, REEP5, RERG, RERGL, RFX2, RFX3, RGL1, RGN, RGS12, RGS22, RGS3, RGS5, RHOBTB1, RIBC1, RIBC2, RIMS2, RING1, RIPOR2, RNF175, RNF20, RNF4, RNGTT, RNLS, ROBO2, ROBO3, ROPN1L, ROR1, ROR2, RPE65, RPGR, RPGRIP1L, RPH3A, RPN1, RPP38, RPS27A, RPS6KA2, RPS6KA5, RSPH1, RSPH3, RSPH4A, RSPH9, RSRP1, RTN1, RUFY1, RUFY2, RUNX1, RUNX1T1, RUVBL1, RYBP, SACS, SAMD15, SAMD4B, SANBR, SAP30BP, SAXO1, SAXO2, SAXO4, SCAF8, SCAP, SCIN, SCN1A, SCN9A, SCO2, SCPEP1, SDCCAG8, SDK1, SDR42E2, SEC11A, SELENBP1, SEMA3D, SERPINI2, SETD3, SF1, SFT2D2, SFXN1, SGCE, SGK1, SGSM1, SH3D19, SH3PXD2A, SH3PXD2B, SHANK2, SHOC2, SHROOM3, SIL1, SIRAL2, SIRT2, SKP1, SLC15A2, SLC16A10, SLC18B1, SLC1A3, SLC25A12, SLC25A29, SLC25A53, SLC28A3, SLC36A4, SLC37A3, SLC41A1, SLC41A2, SLC44A1, SLC47A2, SLC7A11, SLC9C2, SLIT3, SLX4IP, SMARCA1, SMIM8, SNAPC4, SNCA, SNCAIP, SNTG2, SNX14, SOBP, SORBS2, SOX9, SP100, SPA17, SPAG1, SPAG16, SPAG17, SPAG6, SPAG8, SPATA17, SPATA18, SPATA6L, SPATA7, SPATS2L, SPEF1, SPEF2, SPMIP6, SPOP, SPPL2B, SPTAN1, SRGAP3, SRRT, SSBP3, SSBP4, ST13, ST3GAL6, ST6GALNAC2, ST6GALNAC3, STARD3, STAT5B, STEAP1B, STIM1, STIM2, STK11IP, STK32A, STK33, STK38L, STON2, STOX1, STOX2, STPG1, STPG2, STRADA, STRBP, STX2, STXBP4, SUDS3, SUGCT, SULF2, SULT1A1, SULT1C4, SUN1, SUPT20H, SVEP1, SYBU, SYNE1, SYNE2, SYNGAP1, SYNM, SYNPO2, SYT16, SYTL2, SYTL3, SZT2, TACC2, TAF1B, TAF7, TAFA2, TAPBP, TASP1, TAX1BP1, TBC1D1, TBC1D32, TBC1D4, TBCD, TCAIM, TCF7, TCHP, TCP11L2, TCTN1, TCTN2, TEKT1, TEKT3, TENM1, TET2, TET3, TEX9, THADA, THAP6, THBS4, THRAP3, THSD4, TLE4, TLN2, TM9SF2, TMED8, TMEM107, TMEM123, TMEM144, TMEM163, TMEM219, TMEM231, TMEM232, TMEM254, TMEM47, TMEM67, TMX4, TNFRSF19, TNIK, TNRC6B, TOB1, TOGARAM1, TOGARAM2, TOMM7, TOX4, TP53BP1, TPPP3, TRAPPC9, TRDMT1, TRERF1, TRIM2, TRIM37, TRIM4, TRIM56, TRIP11, TRMT1L, TRMT9B, TRPC1, TRPC6, TSC2, TSEN2, TSGA10, TSNAXIP1, TSPAN5, TSPAN6, TSPOAP1, TTBK2, TTC12, TTC21A, TTC21B, TTC23L, TTC27, TTC29, TTC34, TTC6, TTC8, TTLL1, TTLL10, TTLL4, TTLL5, TTLL7, TTLL9, TUBA1A, TUBA4B, TUBB4B, TUBGCP2, TUFM, TUSC3, TXN, TXNL4A, TYMP, UACA, UBE2D2, UBE2H, UBE3D, UBL3, UCHL1, UEVLD, ULK4, UNC79, UNC80, UQCC1, UQCRB, URB1, URGCP, USF3, USP11, USP2, USP3, USP43, USP49, UTRN, UTY, VCAN, VEZF1, VOPP1, VPS35, VPS45, VPS4B, VPS8, VWA3A, VWA3B, VWA5B1, WARS2, WDPCP, WDR17, WDR19, WDR26, WDR31, WDR35, WDR45, WDR49, WDR54, WDR6, WDR73, WDR90, WDR91, WDR93, WDTC1, WHRN, WLS, WNK2, WNT5B, WNT9A, WWC1, WWC2, WWOX, WWP2, XPNPEP3, YAP1, YLPM1, ZBBX, ZBED5, ZBTB43, ZBTB7C, ZC2HC1A, ZC3H14, ZC3H6, ZCCHC8, ZDHHC11, ZDHHC11B, ZDHHC14, ZDHHC17, ZFHX2, ZFP90, ZFTRAF1, ZFX, ZFYVE16, ZHX3, ZIC1, ZMAT1, ZMAT4, ZMYND10, ZMYND8, ZNF117, ZNF19, ZNF248, ZNF273, ZNF3, ZNF345, ZNF440, ZNF451, ZNF471, ZNF487, ZNF521, ZNF618, ZNF704, ZNHIT1, ZRSR2, ZSCAN18, ZSCAN5A
Column: 41467_2022_31683_MOESM5_ESM.xlsx-Ependymal_cells-Gene
Caption: and applied it to 44 tumors for which RNA-seq data was available from the CBTN**2**  Supplementary Data 2

Paper: PMC9270322 (part 2 of 3)
